Gene lists read by software from the paper's tables and supplementary files (Rummagene). Names were converted to human gene symbols, whatever the organism studied; row order is not kept.

Genes (51): ARID1A, ARID1B, ATM, ATR, ATRX, BAP1, BARD1, BLM, BRCA1, BRCA2, BRIP1, CHEK1, CHEK2, CTCF, EMSY, ERCC2, ERCC3, ERCC4, ERCC5, FANCA, FANCC, FANCL, KRAS, MED12, MLH1, MRE11, MSH2, MSH6, MUTYH, NBN, PALB2, PIK3CA, PMS1, PMS2, POLD1, POLE, PTEN, RAD21, RAD50, RAD51, RAD51B, RAD51C, RAD51D, RAD52, RAD54L, RECQL4, SMARCA4, SMARCB1, SMARCD1, TP53, XRCC2
Column: CAS-9999-0-s001.docx-0-Gene_Symbol; CAS-117-3160-s001.docx-0-Gene_Symbol

Paper: PMC13394630
